Gene lists read by software from the paper's tables and supplementary files (Rummagene). Names were converted to human gene symbols, whatever the organism studied; row order is not kept.

Genes (814): AAAS, AAMP, ABCA12, ABCB1, ABCB9, ABCC1, ABLIM1, ACAP2, ACSL1, ACTG1, ACTN1, ACTR1A, ACTR3C, ADAM10, ADAM9, ADAMTS9, ADARB1, ADCY6, ADCYAP1R1, ADGRG3, ADNP2, ADRB3, AGO1, AHSA1, AIMP2, AIRE, AKAIN1, AKAP13, AKT1, AKT2, ALCAM, ALMS1, ANK3, ANKFY1, ANKRD36, ANKRD44, ANO6, AP2A2, APC, APEH, API5, APLN, ARGFX, ARHGAP21, ARHGAP27, ARHGAP32, ARHGAP42, ARHGEF12, ARMC1, ARNT, ARPC5, ASB3, ASCC1, ASH1L, ASPM, ASS1, ATG10, ATG5, ATG7, ATP11C, ATP1A3, ATP6V1G3, ATP7A, ATP8A2, AUH, AURKA, AURKAIP1, B4GALT3, B4GALT6, BAG1, BAG3, BAG6, BARD1, BBC3, BCL2, BCL6, BDNF, BECN1, BEX4, BID, BIK, BIRC2, BIRC6, BLOC1S4, BMI1, BMP10, BMP7, BNIP3, BRD3, BRD4, BTF3, BUB1B, C1QBP, C1orf116, C1orf216, C2CD5, C2orf72, CACFD1, CALD1, CAMTA1, CASC3, CASP1, CASP3, CASP7, CASP8, CASP9, CBX3, CCDC160, CCDC169, CCDC91, CCN2, CCN4, CCND1, CCND3, CCP110, CCT3, CCT4, CCT5, CCT6A, CD151, CD19, CD274, CD40, CD44, CDC20, CDC25A, CDC42, CDC42EP3, CDCA2, CDH1, CDH2, CDK1, CDK12, CDK6, CDKN2C, CEBPA, CEP41, CERKL, CERS4, CFAP251, CHCHD7, CHD9, CHEK1, CHRFAM7A, CISD2, CKAP2L, CKAP4, CLEC12A, CLEC14A, CLIC4, CLTB, CLTC, CNOT6, COL12A1, COL3A1, COPS7B, COQ7, CRABP2, CRB2, CRIM1, CRLS1, CRTC3, CSF1R, CSMD2, CSNK1D, CSNK1E, CTIF, CTPS2, CTSB, CUL4A, CUX1, CXCL12, CXCR4, CXXC5, CYFIP2, CYLD, CYTH1, CYTH3, DAPK1, DCAF4L1, DDAH1, DDB1, DEAF1, DGAT2L6, DGKZ, DHFR, DHX30, DHX8, DICER1, DKK1, DLG1, DMXL1, DNAAF5, DNAJA3, DNAJB5, DNAJC19, DNAJC5, DNHD1, DNMT1, DOCK1, DOK2, DONSON, DSP, DTYMK, DUSP22, DUT, DYNC1H1, E2F1, E2F5, EAF1, ECT2, EDC3, EDEM3, EDF1, EEF1D, EFNB2, EFR3B, EGR1, EIF4A2, EIF4B, EIF4G1, ELAVL1, ELMO2, EP300, EPB41L1, EPC1, EPCIP, EPS8, ERBB2, ERLIN1, ESD, ESRRA, ETS1, EVI2A, EWSR1, EZH2, EZR, FAF2, FAM193A, FAM216B, FAM221B, FAM47E-STBD1, FASLG, FASTKD4, FBN2, FDXR, FEN1, FERMT2, FGF9, FHOD1, FLNA, FLNB, FNBP4, FOCAD, FOS, FOXM1, FOXO1, FOXO3, FOXP1, FOXP3, FRMD4A, FUBP1, FUT8, GABRB1, GALM, GALNT1, GALNT17, GAPDH, GARRE1, GAS1, GASK1A, GCC2, GCM2, GDNF, GEMIN6, GID4, GIGYF1, GIGYF2, GIT2, GLB1L, GLCCI1, GNA14, GNAI1, GNAI2, GNAL, GPBP1L1, GPI, GPR156, GPR21, GPR78, GPX6, GRB2, GRHL1, GRIPAP1, GRM3, GSK3B, GSTM5, GUCD1, GXYLT1, GYG1, H1-3, H1-4, H2AC13, H2AC18, H3-3B, H3C15, H3C7, H4C13, HARS1, HAT1, HCAR2, HDAC1, HDAC2, HDAC4, HDAC8, HEMGN, HERC1, HES1, HHLA1, HIPK2, HLA-A, HLA-G, HMGCR, HNF4A, HNF4G, HNRNPA1, HNRNPL, HOXB8, HPS3, HS6ST2, HSP90AA1, HSPA13, HSPA1B, HUWE1, HYOU1, IGBP1, IGF1R, IKBKB, IL11, IL1B, IL40, IL5RA, IL6, ILF2, ILRUN, IMPDH2, INTS10, IPO8, IRS1, ITGA5, ITGB1, ITGB3BP, JADE3, JAG1, JARID2, JPT2, KALRN, KANSL1, KCNA4, KCNB1, KCNJ3, KCTD10, KCTD11, KDM1A, KDM4A, KIF11, KIF15, KIF1A, KIF22, KIF2A, KIF5C, KIRREL1, KIT, KLB, KLF12, KLF4, KLF5, KLHL42, KLRD1, KNTC1, KPNA3, KPNA4, KPNB1, KRAS, KSR1, L1CAM, LEF1, LILRB1, LMX1A, LNPEP, LONP2, LOX, LPAR3, LRRC38, LRRC4, LRRC40, LRRFIP1, LRTM1, LSM14A, LYPD6, LYPLA1, MAGI2, MAOA, MAP1B, MAP2K2, MAP3K1, MAP3K11, MAP3K3, MAP3K8, MAPK3, MAPRE2, MARCHF5, MATN1, MBD4, MCM2, MCM3, MCM4, MCM5, MCM6, MCMBP, MCRS1, MDH2, MED1, MED10, MEIS2, MET, METAP1, METTL16, MFN2, MGMT, MID1, MIGA1, MITF, MMP13, MMP14, MMP16, MMP2, MMP7, MMP9, MOB3C, MOBP, MORF4L1, MOSMO, MRM2, MRPL4, MRRF, MRTFB, MT-CO1, MT-ND6, MTOR, MUC15, MYBBP1A, MYO10, MYO3A, MYO9B, NAPEPLD, NAT16, NBEA, NCBP2, NCOA1, NDUFS1, NDUFS2, NF1, NFATC1, NFKB1, NFKB2, NFYB, NGDN, NLRC5, NLRP8, NMRK1, NOMO3, NOSIP, NOTCH1, NOTCH2, NOX4, NPM1, NPTN, NPTX1, NR2F2, NR3C1, NR5A2, NRP1, NSF, NSUN2, NSUN3, NTAQ1, NTM, NTRK2, NUCKS1, NUDT3, NUDT5, NUFIP2, NUP214, NUP50, NUP98, ODC1, OIP5, OPN5, PAK2, PAM, PANK3, PAPPA, PARP1, PAX9, PBX3, PCMTD2, PCNX1, PDCD4, PDCD6, PDGFRA, PDGFRB, PDXK, PELI2, PELP1, PFDN2, PHEX, PHF19, PHOX2B, PI4K2A, PIGB, PIK3CG, PIK3R1, PIK3R3, PITRM1, PKP4, PLA2G2D, PLAU, PLEK2, PLEKHA2, PLEKHB2, PLK1, PLPP4, PLS3, PLXNC1, POLD1, POT1, POU2F2, PPARA, PPARG, PPARGC1A, PPIL2, PPP1CC, PPP2CB, PPP2R2A, PPP2R5C, PPP3R1, PRAP1, PRDM1, PRKAA1, PRKCE, PRMT8, PRPF8, PRRC2A, PRRG3, PSEN1, PTCH1, PTGS2, PTK2, PTP4A2, PTPN11, PTPN9, PTPRK, PTPRS, PTX3, PUM2, PWP2, RAB14, RAB27A, RAB35, RABGAP1, RAC1, RANBP3, RASA1, RBM12, RBM15B, RDX, RECK, RET, REXO2, RGMA, RGS12, RGS2, RHOQ, RHOV, RICTOR, RIMS3, RLF, RNF141, RNF146, RNF41, RNMT, RORA, RPL15, RPL26, RPL35A, RPL8, RPS10, RPS18, RPS2, RPS23, RPS3, RPS4X, RPS6KB1, RSU1, RTN4, RUNX2, SAE1, SATB2, SCAI, SCN4A, SCN8A, SCRIB, SDC1, SEC31A, SEMA3D, SEMA4C, SENP1, SERPINB9, SERPINE1, SERPINF2, SF1, SFSWAP, SH3BGRL3, SHC4, SIK3, SIN3B, SIPA1L3, SIRT1, SIRT6, SLAIN2, SLBP, SLC12A2, SLC18B1, SLC22A4, SLC25A12, SLC25A26, SLC2A3, SLC35B4, SLC35E2B, SLC44A1, SLC45A3, SLC6A6, SMAD3, SMAD4, SMARCA4, SMARCB1, SMCHD1, SMG5, SMIM13, SMN2, SNAI1, SNAI2, SNRK, SNRNP200, SNX16, SNX7, SNX9, SORT1, SOST, SOX7, SOX9, SP1, SP100, SPAG9, SPCS2, SPOPL, SPRED2, SPRING1, SPTBN1, SRC, SREK1IP1, SRRM2, SRSF1, SRSF10, SRSF4, SS18, SSRP1, SSX5, ST13, STAG2, STAM2, STARD13, STIP1, STK36, STMN1, STRADB, SULF2, SUPT5H, SYNE2, SYNGR2, SYNRG, SYPL1, TACC1, TACC3, TAS2R30, TATDN2, TBC1D1, TBC1D9, TBCK, TBPL1, TBX3, TCEAL1, TCF12, TCF15, TCF20, TCF7, TDRD1, TEAD3, TENT2, TENT4A, TFRC, TGFBR2, TGM2, THOC2, TIAM1, TIGAR, TJP2, TLNRD1, TLR2, TMEM170B, TMEM182, TMEM79, TMPPE, TMPRSS3, TNF, TNFRSF10A, TNFRSF1B, TNFRSF21, TNFSF4, TNPO3, TNRC18, TNRC6B, TOP2A, TPD52, TRAF3, TRAK2, TRAP1, TRIM41, TRIP12, TRMT13, TRRAP, TSC22D4, TSPAN1, TSPAN14, TTC33, TTC38, TULP4, TUT1, TWIST1, TXNIP, TYMS, UBAP2, UBE2H, UBP1, UBQLN2, UCHL1, UGP2, UGT2B17, ULBP2, USP24, USP47, USP5, UST, UTP14A, UTP18, VAC14, VAPA, VAPB, VASN, VCF1, VEGFA, VGLL4, VIM, VOPP1, VPS18, VPS37B, VPS51, WAPL, WDR3, WDR62, WNK3, WNT1, WNT5A, WNT7A, WSCD2, XRCC1, XRRA1, YARS2, YBX1, YTHDF1, ZBTB42, ZC3H18, ZDHHC15, ZDHHC16, ZDHHC17, ZEB1, ZEB2, ZFAND1, ZFAT, ZFHX4, ZNF276, ZNF326, ZNF354C, ZNF407, ZNF428, ZNF496, ZNF614, ZNF618, ZNF648, ZNF793, ZRANB2, ZYX, ZZZ3
Column: mmc4.xlsx-miRTarBase_-_2-Fold_miRNAs-Gene_Symbol
Caption: Table S4

Genes (321): A4GNT, ABHD17A, ABTB3, ADAM22, ADCY6, ADGRB3, ADGRL3, ADHFE1, ADRA2C, AHCYL1, AHDC1, AJUBA, ALDH6A1, AMER1, AMMECR1, AMOTL1, ANKRD13A, ANP32B, AP1S2, AQP9, ARHGAP44, ARK2N, ARRB1, AS3MT, ASPNAT, ASS1, ATP11A, ATP2A3, BAZ2A, BICD1, BRPF3, C17orf58, C2orf72, CA7, CACNA1B, CACNA1G, CACNA2D1, CACNA2D2, CAMKK2, CASP2, CBX7, CCAR2, CCNI, CCSER1, CD96, CDC42EP4, CDK1, CEP63, CEP85L, CHD6, CHMP1A, CHMP1B, CHMP7, CHST10, CHST9, CIAPIN1, CLNK, CNOT6L, COG6, COQ7, CR1, CSTF2T, CTIF, CYGB, CYRIB, DCC, DDRGK1, DDTL, DEDD, DENR, DHRS13, DLGAP2, DLL1, DMAC2L, DMTF1, DOCK1, DOK7, DPP6, DYRK1B, EDNRA, EEF2KMT, EML5, EMX1, EPHB1, ETV3, FAM117A, FAM81A, FAT3, FBN2, FBRS, FBXO41, FBXO46, FGB, FLOT1, FLT3, FLT3LG, FNDC8, FOXK1, FOXN3, FOXRED2, GABBR2, GABRA3, GAPVD1, GAS1, GNAO1, GNAQ, GNB1, GORASP2, GPC1, GPM6A, GPN1, GPRIN3, GRAMD4, GRIN2B, GRM7, GSR, HIPK1, HMGCR, HNF4A, HS3ST3B1, IDH3A, IGSF9B, IKZF1, IPO13, ITM2B, ITM2C, JADE2, JDP2, KANSL2, KCNA1, KCNE1, KCNH1, KCNH5, KIAA0586, KIAA1217, KIF19, KIF26A, KLC2, KLHL13, KLHL26, KREMEN2, L1CAM, LDB3, LIPG, LLGL1, LMAN2L, LMTK1, LPAR5, LRP10, LRRC55, LRRC8C, LRRN3, LURAP1L, LZTS2, M6PR, MACIR, MAF, MAK, MALT1, MARCKS, MARK2, MCU, ME2, MGAT5B, MINAR1, MISP, MRAS, MTMR1, MTMR7, MYADM, MYLK, MYO19, MYO1A, NCOA1, NEK1, NKAPL, NLGN2, NRN1, NRXN3, NYAP2, OAS2, ODR4, ORMDL1, OXSR1, PAK3, PC, PCDH8, PCGF5, PCLO, PCNP, PCSK2, PCSK5, PDPR, PDYN, PDZD4, PER2, PHAF1, PHC3, PHF12, PHF13, PHF20, PHIP, PI4K2A, PIAS1, PITPNM3, PLEKHA7, POP4, PPM1L, PPP6C, PRELP, PRKAR2A, PRKG2, PRPS2, PRR11, PRR15L, PRRC2A, PRRG3, PSME4, PTPRF, RAB10, RAB19, RAP1GAP, RELN, RFTN1, RGS14, RGS20, RHOBTB1, RICTOR, RIMS3, RIMS4, RNF183, RNF208, RNF220, RNF222, RPH3A, RPL14, RPS6KL1, RSPO4, RSU1, S1PR3, SCN1B, SCN8A, SENP1, SEPTIN11, SERPINI1, SEZ6L2, SF3B3, SFXN2, SHISA9, SIRAL2, SLC30A9, SLC38A9, SLC43A2, SLF2, SLFN12, SMIM7, SNX22, SNX25, SPAST, SPEN, SRPK1, SRSF6, SSR1, ST3GAL2, STAM2, SYF2, SYNE1, SYNE2, SYNGR2, SYNJ1, SZRD1, TAF15, TAF4B, TBX1, TBXA2R, TCF19, TCF3, TGM6, THAP11, THSD4, TM7SF3, TMEM132C, TMEM145, TMEM184B, TMEM218, TMEM38A, TNC, TNFAIP8, TNFRSF21, TNS3, TOMM20, TOX3, TPD52, TRARG1, TRPC5, TRPC7, TSNAX, UBE2Q1, UBE4B, UNC13C, UNC5D, UNC79, UQCC6, VAX1, WDR47, WDR5, WDR82, WHR1, XPO5, XPO7, YARS2, YTHDC1, ZC3H10, ZER1, ZIC2, ZMAT4, ZNF384, ZNF496, ZNF638, ZNRF1, ZWILCH
Column: mmc4.xlsx-TargetScan_-_2-Fold_miRNAs-Gene_Symbol
Caption: Table S4

Genes (9): CDK1, DENR, EMX1, JADE2, JDP2, ORMDL1, RIMS3, SEZ6L2, UNC5D
Column: mmc4.xlsx-Proteins_-_2-Fold_2_miRNAs-Top_10_Proteins_TargetScan_2-Fold_Targeted_by_at_least_2_miRNAs
Caption: Table S4

Genes (9): AKT1, BCL2, CACFD1, CDH1, KDM1A, KNTC1, LEF1, NBEA, UBP1
Column: mmc4.xlsx-Proteins_-_2-Fold_2_miRNAs-Top_10_Proteins_miRTarBase_2-Fold_Targeted_by_at_least_2_miRNAs
Caption: Table S4

Genes (28): ADCY6, ASS1, C2orf72, CDK1, COQ7, CTIF, DOCK1, FBN2, GAS1, HMGCR, HNF4A, L1CAM, NCOA1, PI4K2A, PRRC2A, PRRG3, RICTOR, RIMS3, RSU1, SCN8A, SENP1, STAM2, SYNE2, SYNGR2, TNFRSF21, TPD52, YARS2, ZNF496
Column: mmc4.xlsx-Proteins_-_2-Fold_2_miRNAs-Proteins_Common_to_both
Caption: Table S4

Genes (44): ADCY6, AKT1, ASS1, BCL2, C2orf72, CACFD1, CDH1, CDK1, COQ7, CTIF, DENR, DOCK1, EMX1, FBN2, GAS1, HMGCR, HNF4A, JADE2, JDP2, KDM1A, KNTC1, L1CAM, LEF1, NBEA, NCOA1, ORMDL1, PI4K2A, PRRC2A, PRRG3, RICTOR, RIMS3, RSU1, SCN8A, SENP1, SEZ6L2, STAM2, SYNE2, SYNGR2, TNFRSF21, TPD52, UBP1, UNC5D, YARS2, ZNF496
Column: mmc4.xlsx-Proteins_-_2-Fold_2_miRNAs-Compiled_List
Caption: Table S4

Genes (184): ADAM22, ADCY6, ADGRB3, ADGRL3, AHCYL1, AHDC1, AJUBA, ALDH6A1, AMER1, AMMECR1, AMOTL1, ANKRD13A, ANP32B, ARHGAP44, ARK2N, ARRB1, ASPNAT, ATP11A, BAZ2A, BICD1, BRPF3, C2orf72, CA7, CACNA1B, CACNA2D1, CACNA2D2, CAMKK2, CASP2, CBX7, CCAR2, CCSER1, CDK1, CEP63, CEP85L, CHD6, CHMP1B, CHMP7, CHST10, CNOT6L, CTIF, CYRIB, DCC, DEDD, DENR, DLGAP2, DLL1, DYRK1B, EDNRA, EML5, EMX1, ETV3, FAM117A, FAM81A, FAT3, FBN2, FBRS, FBXO41, FOXK1, FOXN3, GABBR2, GAPVD1, GAS1, GNAO1, GNAQ, GPC1, GPM6A, GPRIN3, GRAMD4, GRIN2B, GRM7, HIPK1, HMGCR, HS3ST3B1, IKZF1, ITM2B, JADE2, JDP2, KCNA1, KCNH1, KCNH5, KIAA1217, KLC2, L1CAM, LDB3, LRP10, LRRC55, LRRC8C, LURAP1L, M6PR, MACIR, MAF, MARCKS, MARK2, MINAR1, MRAS, MYADM, MYLK, NCOA1, NLGN2, NRN1, NRXN3, NYAP2, ORMDL1, OXSR1, PAK3, PCDH8, PCGF5, PCLO, PCNP, PCSK5, PDZD4, PER2, PHAF1, PHC3, PHF12, PHF13, PHF20, PHIP, PI4K2A, PIAS1, PITPNM3, PLEKHA7, PPM1L, PPP6C, PRELP, PRKAR2A, PSME4, PTPRF, RAB10, RELN, RHOBTB1, RICTOR, RIMS3, RIMS4, RNF220, RPH3A, SCN8A, SENP1, SEPTIN11, SEZ6L2, SF3B3, SFXN2, SHISA9, SIRAL2, SLC30A9, SLC38A9, SLC43A2, SLF2, SNX22, SPAST, SPEN, SRPK1, SRSF6, SSR1, ST3GAL2, STAM2, SYNE2, SYNJ1, SZRD1, TAF4B, TCF3, THSD4, TMEM184B, TNC, TNFAIP8, TNS3, TOX3, TPD52, UBE2Q1, UNC5D, UNC79, WDR47, WDR82, XPO5, XPO7, YARS2, YTHDC1, ZC3H10, ZER1, ZIC2, ZMAT4, ZNF384, ZNF638, ZNRF1
Column: mmc4.xlsx-TargetScan_-_2-Fold_5_miRNAs-Gene
Caption: Table S4

Genes (37): AMMECR1, BAZ2A, CEP85L, CNOT6L, DLGAP2, ETV3, FAT3, FBXO41, FOXN3, GABBR2, GNAQ, GPRIN3, GRIN2B, HIPK1, HMGCR, JADE2, JDP2, KCNH1, MARCKS, MINAR1, MYLK, NCOA1, NRXN3, PAK3, PCDH8, PCGF5, PCNP, PHIP, PPP6C, RAB10, RICTOR, RIMS3, RIMS4, SEPTIN11, SZRD1, TPD52, UNC5D
Column: mmc4.xlsx-TargetScan_-_2-Fold_10_miRNAs-Gene
Caption: Table S4

Genes (27): ARRB1, CACNA1B, CACNA2D1, CACNA2D2, CBX7, CHMP1B, CHMP7, DLGAP2, FBRS, FBXO41, GAPVD1, GRIN2B, JADE2, JDP2, KDM1A, M6PR, NLGN2, NRXN3, PCGF5, PHC3, RELN, RNF220, SPAST, STAM2, SYNJ1, UBE2Q1, ZNRF1
Column: mmc5.xlsx-Myeloid_Expression_Levels-Unnamed_0
Caption: Table S5

Genes (47): AGO2, AKT1, BMP2, BRD2, CEBPA, CREB1, DDX5, E2F1, E2F3, EGR1, ELK1, ESRRG, GFI1, HIF1A, IL1B, IL6, JAG1, KLF2, KLF4, LIN28A, LIN28B, MECP2, MYC, NFKB1, NR0B2, PTEN, RB1, REST, SMAD3, SMAD4, SNAI1, SOX2, SP1, SRC, STAT3, TCF3, TCF4, TGFB1, TLR2, TNF, TNFSF12, TP53, TP63, TP73, TRIM32, YY1, ZEB1
Column: mmc3.xlsx-Transcription_Factor-Term
Caption: Table S3

Paper: PMC10206818
